Paper: PMC9123817
Source: Rummagene, which extracts columns of genes from supplementary tables. Genes are given as human symbols even where the study used another organism, and not in the table's order.

Column: 12920_2022_Article_1255.nxml--Gene
Caption: clinical actionability. Overall, 33.33% (25/75) of patients harbored at least one actionable alteration (Table **4**)  Actionable Alterations identified in our cohortNTRK2ALKBRAFBRCA2CDK12EGFRERBB2PIK3CATSC1AKT1FGFR1HRASPTENSF3B1U2AF1BRCA1ATM
Genes (5): ATM BRCA2 MSH2 RAD50 BRCA1

Column: 12920_2022_Article_1255.nxml--Altered_genes
Genes (17): AKT1 CDK12 ALK SF3B1 BRAF ERBB2 BRCA1 BRCA2 EGFR PTEN PIK3CA FGFR1 NTRK2 ATM U2AF1 HRAS TSC1

Column: 12920_2022_1255_MOESM1_ESM.docx-0-Gene
Caption: For the tumor and blood samples, **1**  Additional file 1: Table S1. 618 selected cancer-related genes
Genes (411): NCOR1 EWSR1 SMARCB1 PDCD1 KNSTRN FGF3 E2F3 CDK6 NOTCH1 IDH2 PRKD1 TSHR BCL2L11 ETV6 EPHB1 RHOA TET2 IL7R SF3B1 GPC3 PALB2 ATRX RECQL TAF1 RUNX2 ZNF703 NFKBIA MYCL PPP2R1A IKZF1 CDH1 GATA6 IRS2 MITF PIM1 PRKN NOTCH4 CCND2 CSF1R RUNX1T1 JUN CSF3R RAD51B BCORL1 PTPRS TMPRSS2 NRG1 RIT1 SMO NKX2-1 SMARCA4 RARB RPTOR PIK3C3 BRCA2 INPPL1 CCND1 RASA1 SOS1 MDM2 IGF1R BARD1 KMT2D APC KRAS KMT2C TCF7L2 RAF1 EP300 EPCAM FLT4 EPAS1 CDKN1A SESN1 H3-3A ARID1A SMAD3 FANCG BUB1B GATA3 JAK2 AR BCL2L1 MALT1 ARID2 YES1 E2F1 PIK3CD SPOP BLM LRP1B PIK3R2 BCOR FLT3 PTK2 EGF IGF1 IL10 ANKRD11 PTEN ERCC5 NSD1 CEBPA RUNX1 ATR MLH1 PHOX2B GPS2 BCL6 RAD51D FAS BRCA1 H3-4 RET CTNNB1 PMS1 HGF MAP3K1 TGFBR1 PIK3CB CCND3 TP63 KEAP1 SPTA1 NBN NRAS CARD11 INPP4B HDAC3 MSH3 TOP2A FBXW7 ABL2 EGFR BCL2 HRAS SYK PARP1 ERG MAP3K14 BIRC3 GEN1 KIT STAT5B FANCF PDGFRB KDM6A GATA2 BMPR1A CD74 MRE11 PBRM1 PDPK1 AGO2 KLHL6 CIC SRC CHEK2 DNMT1 ADGRA2 TERT DNMT3A KEL DROSHA CDC73 FOLR3 MCL1 STAT4 PLCG2 RHEB POLE SH2B3 CD79B NUP93 TGFBR2 AXIN1 STAG2 INHBA SMARCA1 ERCC2 XPO1 MAP3K13 KLF4 PRKCE GNA13 VHL CALR GRM3 MTOR PDK1 MYCN TBX3 IDH1 JAK3 ERCC4 BRAF NTRK3 GREM1 AURKB DDB2 SPEN RASSF1 ARFRP1 FLT1 FGF4 CCNE1 FOXP1 CHD2 SLX4 PPM1D NF1 ABRAXAS1 MAP2K4 SMAD4 KDM5C IKBKE ERF BCL10 H1-2 FGFR2 RPS6KB1 ACVR1B LATS2 ETV1 MGA BCL11A NCOA3 RB1 WNT1 RAD54L GNA11 PRKAR1A NOTCH3 LYN SDHA PDCD1LG2 MAPK1 CBL CDK12 GLI2 SNAI1 RBM10 PDGFRA EED H3C12 BRIP1 XIAP ERCC3 NOTCH2 GLI1 TSC1 BAP1 HNF1A PAK3 YAP1 SLIT2 AXL POLD1 PPARG FGFR4 MSH6 FYN PTCH2 MAP2K1 EZH2 FANCM GNAQ TEK CDKN2A PIK3C2G TRAF2 PREX2 GOPC KMT2B DNMT3B TSC2 ASXL1 GABRA6 FOXA1 HDAC4 ABL1 MYD88 MEN1 RAD52 GRIN2A ERBB2 FAT4 H3C7 TP53BP1 H3C2 PLK1 MPL MET BIRC5 FH ERRFI1 MUTYH CHD4 FAT1 SOX9 PTCH1 ELF3 RAD50 LATS1 LRRK2 KDR CYSLTR2 AKT2 GATA4 PTPRT NF2 FANCA ASXL2 RPS6KB2 PIK3C2B AKT1 FGF10 ESR1 EPHA3 HDAC6 SOX10 SETD2 ARID1B MAPK3 GID4 TET1 FGF19 DOT1L PARP2 IRS1 ERBB4 RNF43 KAT6A SNCAIP MYC NFE2L2 DICER1 SOX17 MED12 CDK4 CASP8 CD276 STK11 AMER1 TNFAIP3 MAGI2 FGFR3 ARAF KMT2A WNT5A TENT5C SDHC FGF6 CTCF PIK3CA PTPRD PRKDC PEG3 RAB35 PRKCI ETV5 PGR NSD3 DDR2 IFNGR1 AXIN2 HOXB13 ZFHX3 IGF2 PIK3R1 RICTOR PTPN11 AURKA NTRK1 PMS2 CCN6 TP53 CREBBP EXT2 SOX2 KDM5A FGFR1 ROS1 EPHA5 CDK8 FANCC EPHA7 ATM TCF3 BRD3 ERBB3 ALK ROCK1 BRD4 SHOC2 PIK3CG GNAS RECQL4 PRDM1 FUBP1 CUL3 HDAC1 FOXL2 DAXX U2AF1 MSH2 ZNF217 BABAM1 RTEL1 OPRM1 CBFB
